Source: Rummagene, which extracts columns of genes from supplementary tables. Genes are given as human symbols even where the study used another organism, and not in the table's order.

Genes (99): ACTR3, APLP2, ATP5MC1, BRD4, CAPZA1, CBX5, CD44, CD63, CDC37, CORO1C, CSE1L, CTTN, CYB5R3, DNMT1, FAU, G3BP1, GNG12, HELLS, HINT1, HNRNPK, HSPA4, HSPA9, LGALS1, LRRC59, MYL6, NDUFA13, NF2, NFIB, NONO, NR3C1, ODC1, P4HB, PAWR, PEA15, PLEC, POLR2J3, POLR2L, PRKAR2A, PRRC2C, QKI, RACK1, RAD21, RNPS1, RPL11, RPL13, RPL17, RPL18, RPL18A, RPL21, RPL26, RPL27A, RPL28, RPL29, RPL30, RPL34, RPL36, RPL36A, RPL37, RPL37A, RPL39, RPL7, RPL7A, RPL7L1, RPL8, RPL9, RPLP2, RPS11, RPS12, RPS14, RPS15, RPS15A, RPS16, RPS18, RPS21, RPS23, RPS25, RPS27, RPS28, RPS3, RPS5, RPS9, S100A13, SF3B2, SON, SPAG9, SRSF4, SSR4, SSRP1, SUMO2, SYNCRIP, TGOLN2, TLE5, TMSB10, TMSB4X, TOMM7, TRIM44, UBA52, UQCRH, USP9X
Column: 41598_2024_62501_MOESM1_ESM.docx-8-Microdosimetric_merge

Genes (100): ATF4, BTF3, EDF1, EEF1B2, EEF2, EIF3B, EIF6, ETF1, FAU, ISG15, MED1, MRPL11, MRPL22, MTREX, NACA, NEDD8, NHP2, RACK1, RAD23B, RPL10, RPL10A, RPL11, RPL13, RPL14, RPL15, RPL17, RPL18, RPL18A, RPL19, RPL21, RPL22, RPL22L1, RPL23, RPL23A, RPL24, RPL26, RPL26L1, RPL27, RPL27A, RPL28, RPL29, RPL30, RPL31, RPL32, RPL34, RPL35, RPL35A, RPL36, RPL36A, RPL36AL, RPL37, RPL37A, RPL38, RPL39, RPL41, RPL7, RPL7A, RPL7L1, RPL8, RPL9, RPLP1, RPLP2, RPS10, RPS11, RPS12, RPS13, RPS14, RPS15, RPS15A, RPS16, RPS17, RPS18, RPS19, RPS21, RPS23, RPS24, RPS25, RPS26, RPS27, RPS27A, RPS27L, RPS28, RPS29, RPS3, RPS3A, RPS4X, RPS4Y1, RPS5, RPS7, RPS8, RPS9, SEC61B, SEC61G, SNU13, SPCS1, SRP14, SRP68, STT3B, UBA52, UBB
Column: 41598_2024_62501_MOESM1_ESM.docx-8-Statistic_merge

Genes (41): FAU, RACK1, RPL11, RPL13, RPL17, RPL18, RPL18A, RPL21, RPL26, RPL27A, RPL28, RPL29, RPL30, RPL34, RPL36, RPL36A, RPL37, RPL37A, RPL39, RPL7, RPL7A, RPL7L1, RPL8, RPL9, RPLP2, RPS11, RPS12, RPS14, RPS15, RPS15A, RPS16, RPS18, RPS21, RPS23, RPS25, RPS27, RPS28, RPS3, RPS5, RPS9, UBA52
Column: 41598_2024_62501_MOESM1_ESM.docx-8-Multi-filtered_genes

Paper: PMC11109114
